Source: Rummagene, which extracts columns of genes from supplementary tables. Genes are given as human symbols even where the study used another organism, and not in the table's order.

Genes (33): SMC3, HSPH1, H2BC12, TCP1, SLC25A5, RUVBL2, HNRNPU, RUVBL1, CHP1, HSPA5, PABPC1, DDB1, HNRNPR, SMC1A, ATP13A1, HSPB1, DNAJA2, ILF2, CUL5, HSPA8, CDC37, TOMM34, HSPD1, TOMM70, HNRNPA2B1, NUP93, SNRNP200, FKBPL, SNRPD3, HNRNPA1, HSPE1, HNRNPC, HSP90AB1
Column: 41392_2025_2523_MOESM2_ESM.xlsx-Protein_quant-Gene_name

Paper: PMC12703001
